Paper: PMC9744783
Gene lists read by software from the paper's tables and supplementary files (Rummagene). Names were converted to human gene symbols, whatever the organism studied; row order is not kept.

Column: fendo-13-1056152.nxml--Gene
Caption: be specific, COL5A1, ALDH2, KIF20A, ADH1B, SDC1 and VCAN are independent risk genes ( **Table 2**)  Characteristics of genes in the prognostic modelCOL5A1ALDH2KIF20AADH1BSDC1VCAN
Genes (6): COL5A1, VCAN, SDC1, ADH1B, KIF20A, ALDH2
